Paper: PMC13683310
Gene lists read by software from the paper's tables and supplementary files (Rummagene). Names were converted to human gene symbols, whatever the organism studied; row order is not kept.

Column: v1.xml-Table_1-Receptor; 40643_2026_1135_MOESM1_ESM.xlsx-Supplementary_Material_S2-Core_genes_LASSO_SVM-RFE_Random_Forest
Genes (6): AXL CCL5 CYP1B1 NFKBIA SFN VCAM1

Column: 40643_2026_1135_MOESM1_ESM.xlsx-Supplementary_Material_S1-overlap_genes_beta15_merge025; 40643_2026_1135_MOESM1_ESM.xlsx-Supplementary_Material_S2-interGenes
Genes (25): AXL BCL2A1 CASP1 CCL2 CCL5 CD14 CD38 CD44 CYP1B1 FN1 ICAM1 IFNG IL1B ITGAM MMP9 MYBL1 NFKBIA PYCARD SELE SFN SOD2 STAT1 TNFAIP3 TOP2A VCAM1

Column: 40643_2026_1135_MOESM1_ESM.xlsx-Supplementary_Material_S2-Compound_ChEMBL_SEA_SwissTargetPrediction
Genes (313): ABCB1 ABCC1 ABCG2 ACHE ACP1 ACTA2 ADIPOQ ADORA1 ADORA2A AFP AHR AIP AKR1A1 AKR1B1 AKR1B10 AKR1C1 AKR1C2 AKR1C3 AKR1C4 AKT1 ALDH2 ALK ALOX12 ALOX15 ALOX5 ALPI AMY1A ANTXR2 APOE APP AR ARG1 ARNT ATM AURKB AVPR2 AXL B3GALT5 BACE1 BAD BAX BBC3 BCL2 BCL2A1 BCL2L1 BMP2 BMP4 CA1 CA12 CA13 CA14 CA2 CA3 CA4 CA5A CA6 CA7 CA9 CALCR CALM1 CAMK2B CASP1 CASP3 CASP9 CAT CBR1 CBS CCKAR CCL2 CCL5 CCN5 CCNA2 CCNB1 CCNB2 CCNB3 CCND1 CCR4 CD14 CD274 CD38 CD44 CDH5 CDK1 CDK2 CDK4 CDK5 CDK5R1 CDK6 CDKN1A CDKN2C CFTR CHEK1 CHEK2 CHUK CLDN2 COL10A1 COL2A1 CPT1A CREB1 CRP CS CSF2 CSNK2A1 CTNNB1 CXCL8 CXCR1 CYCS CYP19A1 CYP1A1 CYP1A2 CYP1B1 CYP2C8 CYP2C9 CYP2E1 CYP3A4 CYP7A1 DAPK1 DHRS11 DHRS4 DIO2 DRD4 DUOX1 EGFR ELAVL1 ELAVL3 EP300 ESR1 ESR2 ESRRA ESRRB F2 FBP1 FGF2 FLT3 FN1 FOS GADD45B GCLC GLO1 GNB1 GNG2 GPR35 GPT GREB1 GRK6 GSK3B GSTA1 GSTM2 GSTO1 GSTP1 H2AX HBB HCAR2 HGF HIF1A HMOX1 HSD17B1 HSD17B2 HSD17B3 HSPB1 ICAM1 IFNG IGF1R IL10 IL1B IL2 IL32 IL33 IL4 IL5 IL6 IRAK1 ITGAM JUN KCND3 KDM4E KDR KMT2A LAMB2 LEP MAOA MAP3K7 MAPK1 MAPK14 MAPK3 MAPK8 MAPK9 MAPT MET MMP12 MMP13 MMP2 MMP3 MMP9 MPG MPO MT2A MUC5AC MYBL1 MYL2 MYLK NANOG NCOA3 NEK2 NEK6 NFE2L2 NFKBIA NMUR2 NOS2 NOS3 NOX4 NQO1 NR1H4 NR1I2 NR1I3 NUAK1 OCLN OPA1 P4HB PARP1 PCNA PDGFB PDGFRB PFKFB3 PGF PGR PIK3CG PIK3R1 PIM1 PKN1 PLA2G1B PLCG1 PLK1 PON1 POU5F1 PPARG PPARGC1A PRKAA1 PSCA PTGES PTGS2 PTK2 PTPN1 PTPRS PYCARD PYGL RBP4 RELA RIPK1 RPA3 RPS6KA3 RUNX2 S1PR1 SELE SFN SLC16A1 SLC22A12 SLC2A1 SLC2A4 SLC5A8 SLCO1B1 SLCO1B3 SLCO2B1 SOD1 SOD2 SOX2 SOX9 SPHK1 SPP1 SRC ST6GAL1 STAT1 STAT2 SYK TERT TFAM TFF1 TGFA TGFB1 THRA TJP1 TK1 TNF TNFAIP3 TNFRSF11A TNFSF11 TNKS TNKS2 TOP1 TOP2A TP53 TP53I3 TP63 TP73 TRAF6 TSLP TTR TUBB3 TYR UCP1 UCP3 UGT1A1 UGT1A10 UGT1A3 UGT1A7 UGT1A8 UGT1A9 UGT2B7 UTRN VCAM1 VDR VEGFA XDH

Column: 40643_2026_1135_MOESM1_ESM.xlsx-Supplementary_Material_S2-LASSO_Genes; 40643_2026_1135_MOESM1_ESM.xlsx-Supplementary_Material_S2-SVM-RFE_Genes
Genes (7): AXL CCL5 CD38 CYP1B1 NFKBIA SFN VCAM1

Column: 40643_2026_1135_MOESM1_ESM.xlsx-Supplementary_Material_S2-Random_Forest_TopGenes
Genes (10): AXL CASP1 CCL5 CD14 CYP1B1 NFKBIA PYCARD SFN TNFAIP3 VCAM1

Column: 40643_2026_1135_MOESM1_ESM.xlsx-Supplementary_Material_S8-gene
Genes (44): ALS2CL ARHGAP28 ARHGEF38 ARMH4 ATP10A ATP6V0D2 ATP6V1C2 CDC14A CLIC5 CLNK COBLL1 DPP6 EFNA5 FMN2 FYN IQGAP2 LRP1B MAGI2 MPPED2 NFASC NPAS3 NPHS1 NPHS2 NTNG1 PDE1A PLA2R1 PLCE1 PODXL PTGER3 PTPRO PTPRQ RCAN2 RYR3 SLC16A7 SNTB1 SRGAP2 SRGAP2B SRGAP2C ST3GAL6 ST6GALNAC3 UGT8 VEGFA WT1 ZDHHC6
